Source: Rummagene, which extracts columns of genes from supplementary tables. Genes are given as human symbols even where the study used another organism, and not in the table's order.

Genes (8): ADGRE1, AHCYL2, ATXN1, AVIL, C1orf141, CAPS2, CDK4, CFAP54
Column: NIHPP2024.05.11.593690v1-supplement-9.pdf-27-Unnamed_4

Genes (9): CPM, DNM2, FBRSL1, GLIPR1L2, HMGA2, PARP1, PLEKHG7, PTPRQ, PTPRR
Column: NIHPP2024.05.11.593690v1-supplement-9.pdf-27-Unnamed_5; NIHPP2024.05.11.593690v1-supplement-9.pdf-28-Unnamed_2

Genes (7): COP1, SBF2, SBNO1, STAB2, TBK1, TMTC2, ZFC3H1
Column: NIHPP2024.05.11.593690v1-supplement-9.pdf-27-Unnamed_7; NIHPP2024.05.11.593690v1-supplement-9.pdf-28-Unnamed_4

Genes (7): ATF7IP, BRAF, CALB1, DIAPH1, EML4, ERG, ETV4
Column: NIHPP2024.05.11.593690v1-supplement-9.pdf-27-Unnamed_12; NIHPP2024.05.11.593690v1-supplement-9.pdf-28-Unnamed_9

Paper: PMC11118288
